Paper: PMC7046294
Source: Rummagene, which extracts columns of genes from supplementary tables. Genes are given as human symbols even where the study used another organism, and not in the table's order.

Column: pgen.1008641.s010.xlsx-Table_S7-Table_S7_Differences_in_mutation_frequency_between_AA_and_EA_patients_for_21_prostate_cancer-related_genes
Caption: the frequency of SPOP mutations differed significantly between EAs and AAs (p = 5.6×10−03) (**S7 Table**)  Differences in mutation frequency between AA and EA patients for 21 prostate cancer-related genes.(XLSX)  Click here for additional data file
Genes (21): IDH1 CTNNB1 PTEN KMT2D NCOR2 APC NCOR1 TP53 BRAF FOXA1 RNF43 PIK3CA CDKN1B MED12 BRCA2 KMT2C SPOP ATM CHD1 ERF ZMYM3
